Paper: PMC4260040
Gene lists read by software from the paper's tables and supplementary files (Rummagene). Names were converted to human gene symbols, whatever the organism studied; row order is not kept.

Column: bjc2014548x5.xls-Sheet1-Unnamed_1
Caption: Click here for additional data file
Genes (40): ABHD3 AGO2 ALPK3 ARID3B BAP1 CCNJ CGN CPSF6 CSNK2A1 DENND6A DIS3L2 DRAM2 ELOVL6 FUT4 GALNT7 GTPBP2 IER3IP1 IRF4 KLF13 MAP2K7 MAP3K11 MCL1 MYT1 NIN OAZ2 OSBPL9 PARP14 PPP4R3A PTPN18 SEMA4D SIRAL2 SLC35A4 SLC38A9 SLITRK6 STARD13 SUV39H1 SYVN1 TGOLN2 TNFSF4 VPS4B
